Paper: PMC12802245
Gene lists read by software from the paper's tables and supplementary files (Rummagene). Names were converted to human gene symbols, whatever the organism studied; row order is not kept.

Column: mbio.03111-25.nxml-TABLE_1-Primer_name
Genes (20): CTSO CTSC CTSH CTSA CTSW CTSS CTSD CLCN7 CTSK CTSZ GAPDH CTSL CTSG CTSE CTSF MCOLN1 LAMP1 IL6 CTSB ATP6V1H
